Source: Rummagene, which extracts columns of genes from supplementary tables. Genes are given as human symbols even where the study used another organism, and not in the table's order.

Genes (86): PTGDS, IL18, FBN1, EXTL2, TNFRSF6B, FREM2, NUCB2, PLA2G15, CSPG4, LUM, METRNL, HMCN1, COL6A2, MUC16, CLU, GSN, NTN1, TWSG1, PRSS23, FAM3C, IL6, VCL, SERPINA3, IGFBPL1, RNASE4, PSAP, CCDC80, MATN2, TGFBI, SEMA3D, COL18A1, LAMA1, SPARC, LAMC1, MSLN, CCN1, IGFBP6, SEMA3C, CPE, SERPING1, IGFBP2, ERAP1, STC1, NID2, AEBP1, C1R, FLRT3, FBN2, DKK1, NID1, KLK6, PXDN, LAMA5, THBS1, LAMB1, ADAMTS1, ECM1, CCN2, MMP1, CDA, ICAM1, COL1A1, LGALS3BP, IDE, SERPINA5, NPC2, RNPEP, CTHRC1, TFRC, SERPINB2, COL12A1, MFGE8, LOXL2, SERPINE1, EPDR1, RNASET2, FSTL1, SERPINE2, XYLT1, CPA4, COL6A1, AGRN, COCH, TIMP2, PTX3, PDGFRL
Column: pone.0024684.s003.xls-Sheet1-Unnamed_2
Caption: DESPs (Table 4). The detailed information about the 89 DESPs was listed in supplementary **Table S1**  The detailed information about the 89 DESPs between MCF-7 and MCF-7/Dox. (XLS)  Click here for additional data file

Paper: PMC3169632
